Paper: PMC10765757 (part 1 of 4)
Gene lists read by software from the paper's tables and supplementary files (Rummagene). Names were converted to human gene symbols, whatever the organism studied; row order is not kept.

Column: 12974_2023_3002_MOESM8_ESM.xlsx-UniqueToBrain-gene_name
Caption: kidney DEGs have a similar response in the brain and vice versa (Additional file **8**)  Additional file 8: Table S7. Analysis of differentially expressed genes between tissues reveals largely consistent expression patterns of genes among tissues and a few tissue specific gene expression alterations. Inference of differentially expressed genes between tissues to determine if genes are consistently up or downregulated or show an opposite expression pattern between tissues
Genes (26): FOXF2, ZIC2, HS6ST3, CABP7, COL26A1, SRARP, SLC6A1, SCRT1, LASP1NB, LAMP5, SLITRK6, OLFM3, SCRT2, FABP7, EPHA10, MAK, NAALAD2, ATP2A1, ZIC3, FOXQ1, SUSD4, KCNK3, CPA6, OSBP2, ARSI, ARC

Column: 12974_2023_3002_MOESM8_ESM.xlsx-UniqueToKidney-gene_name
Genes (74): MISP, SLC51A, HPX, GPRC5D, AGR2, MMP7, LIPH, ART4, SLC27A5, SLC27A2, PRLR, NEURL3, SLC10A2, IL11, MACC1, AGTR1, CFTR, TMEM252, FAM3B, GLTPD2, DNASE1L3, SACK1A, C3orf52, APOA4, ITGB6, SEPTIN12, HRG, GDF7, MPZL2, OLR1, TNFRSF9, ACKR4, GDF15, MARVELD3, SLC34A2, HOXC4, PLEKHG6, TM4SF20, RNF152, SIX1, CTRC, HOXA11, EHF, ZMYND15, DEPDC7, MAB21L3, ADAMTS5, GMNC, S100A2, F11, SPINT1, SACK1B, HOXC5, LHX1, SH2D3A, ACKR5, CCL22, HOXD9, SMCO3, BSPRY, ELF3, IDO2, SLC25A45, HOXA7, SMLR1, LSMEM1, FGF7, SHISAL2A, MMP1, SLC22A12, ANKS4B, APOC3, C1orf116, SACK1F

Column: 12974_2023_3002_MOESM8_ESM.xlsx-UniqueToBlood-gene_name
Genes (52): TNFRSF18, RHAG, KCNG3, CTLA4, SLFN14, NLRP12, CRYBA4, KLF1, PTPN22, CLDND2, BLK, EPB42, C13orf46, PHEX, ZAN, FXYD3, PPBP, ZBTB32, NME8, SERINC4, CA1, TRIM58, SAMD7, SERPINB10, PFKFB1, SIRPB2, TRIM10, GATA1, CLDN20, ATP4B, NFE2, CCDC33, SPINK4, PARPBP, SPTA1, ART5, RAB44, DNA2, CRTAM, CAPN11, NOX1, TEKTIP1, TUBB1, TLR10, MTBP, SKOR1, KLRD1, TTLL8, FAM50B, GNAT3, CD1B, MASTL

Column: 12974_2023_3002_MOESM8_ESM.xlsx-shared_kidney_brain-gene_name
Genes (294): CASP10, BTG2, CLIC2, OSMR, MARCHF3, B3GNT3, ADGRL4, DUSP2, TEAD3, PTGS2, TGM3, TCIM, DNAJA4, BCOR, ZBTB21, SPRY2, USHBP1, HERC5, TEK, VCAM1, TRAF2, TRAFD1, YBX3, JMJD6, ETV7, THBS1, NPR1, ARHGAP27, ZSWIM4, RELL1, ZC3H12A, GCH1, RELB, ARID5A, HSPA5, TIGAR, BATF2, DDIT4L, LAMA4, GATA2, BDKRB2, TRIP10, TBX1, GBP5, CIRSR, GADD45A, FOSB, NUAK2, PML, STC2, HDAC4, ADAMTS4, ID1, PLAGL2, MADCAM1, PLSCR1, IER3, IRF1, ARHGAP25, MX2, RIPK2, NUB1, PRDM1, KLHDC8B, ISG15, ICAM1, CD34, TNFAIP1, HERC6, MAPKAPK2, NFKBIA, CXCL9, CD248, EGR1, TRIM26, TAP1, TNFAIP3, NOTCH4, PNKD, AHSP, TIE1, FOSL2, CSF1, RNF122, SLCO4A1, SOX13, IRF8, CEBPB, TRIB1, PIM1, PLEKHS1, BIRC3, CD274, PMAIP1, NR4A3, PDE4B, IL2RA, MAST4, SAMD9, NFKB2, FAM111A, MOB3C, SIX4, DCUN1D3, ACSL5, NFYA, FOSL1, TUBB6, PLAUR, TFPI2, STAT5A, HSPA12B, MAP3K8, CHAC1, CDC25C, SERPINE1, RDH10, CDKN1A, CISH, FILIP1L, LSR, SERPINB9, ATP1A1, SELENOI, RHOJ, BCL2L14, IFIT3, ZFP36, ISG20, DDX60, ZNF217, IFIT1, JUNB, DET1, CXCL10, UBD, SLC19A3, ATF7IP2, GNAT1, XBP1, CYYR1, TMEM204, STX11, BATF3, MFNG, TGM2, DEPP1, DNAJB1, IFIT2, NES, BAZ1A, CD40, PGM2, SOCS3, HSPA9, NFIL3, TRIM21, JDP2, CXCL2, CD69, ARL5B, EPHA2, NFKBIZ, NT5C3A, CMPK2, HBB, GPR4, IL4R, RIPK1, SP1, KDM6B, BEX1, SLC39A14, CD83, SPSB1, ETS2, BST2, BHLHE40, GADD45B, SIK1, FLVCR2, HSPA8, PLOD1, TRIM16, RND1, PARP14, OAS2, SOX18, NFKBIE, MASP2, IL15, RSAD2, PTPN1, BCL3, NFKB1, TCF7L2, CCNL1, CAVIN2, SEMA7A, TNFSF9, CTDSP1, PHF11, COPZ2, MNDA, TIFA, TLR4, TRIM47, ADAMTS9, DDX3X, IRF2BPL, CASP8, TRIB3, KANK3, HIVEP2, IFIH1, HSPH1, SOCS1, SERINC2, SLC25A25, ZNFX1, SLC41A1, ALAS2, MAP3K14, DUSP5, HLA-DOB, ADAMTS1, CCDC194, F3, AEN, IER2, SOD2, CLEC3B, MIDN, B4GALT1, CSF3, FLI1, FAM111B, CSRNP1, VWF, TCIRG1, RAMP2, SLC1A5, PPRC1, RNF19B, STIP1, CASP7, IL10RB, EMILIN2, ZBP1, FOS, FKBP4, TIMP1, CCL2, DDIT3, IL6, PLOD3, SERTAD1, ATF3, ODC1, CCL4, PLK2, ARAP3, OAS1, USP18, EGR2, IRAK2, CGNL1, CEMIP2, MXD1, SUSD6, VIM, SBNO2, TEAD4, IER5, SELP, SLC20A1, HSPA6, CXCL11, CEBPD, ESAM, RIGI, RHBDF2, TRAF3IP3, RMC1, FAM110C, CLEC2B, SENP3, SLC27A3, PFKFB3, CD93, ADM, MAFF, EPSTI1, NOCT

Column: 12974_2023_3002_MOESM8_ESM.xlsx-shared_blood_brain-gene_name
Genes (207): PML, AKAP12, ANK1, JDP2, FAM20C, CISH, SBNO2, CCDC194, PDK3, CASP8, ATF7IP2, B3GNT3, USP18, PGGHG, TRAFD1, BAZ1A, IRAK2, PARP14, IFIT1, TRAF3IP3, PTPN1, PFKFB3, HMGN3, CIITA, SLC38A5, PIM3, ISG15, BCOR, UBE2G1, CACNA1I, SNX22, IFIH1, IRF4, JUNB, GBP5, HERC5, BCL3, RPS24, SLC7A5, VEGFA, ICAM1, SERTAD1, IL15, MIDN, RUNX3, PKN3, MARCHF3, ARHGAP25, TRAF2, LEF1, PMAIP1, SAPCD2, TNFAIP3, VWF, DDX60, ZBTB21, TGM2, RIGI, PLOD3, SLC1A5, RIPK2, EGR2, PLK2, ALAS2, ISG20, BIRC3, MNDA, A4GALT, BST2, SENP3, FOSB, RSAD2, MFNG, AHSP, CCL4, UBD, RELB, STIL, ARAP3, BHLHE40, ZBP1, NT5C3A, NKAP, CTDSP1, HSPA8, CTSZ, SAMD9, HBB, TRIM21, TRIB3, HSPH1, LRRC32, SOCS1, CLEC2B, PLSCR1, MOB3C, KLHL13, DCUN1D3, NFKBIE, RELT, IER5, SERINC2, USPL1, SEMA4C, ABCG2, HSPA6, NFKB2, ZNFX1, ATP10A, CEBPD, DUSP5, TMSB4X, TIFAB, SLCO4A1, STARD8, TAP1, CEBPB, DNAJA4, EGR1, CXCL10, NFKBIZ, TGM3, TRIM26, SERPINE1, JMJD6, CASP10, DUSP2, FLI1, HIVEP2, TIAM2, FAM111A, CMPK2, DET1, CLIC2, MAFF, NUB1, STIP1, PHLPP2, CDKN1A, MX2, SLC41A1, IL2RA, PHF11, BMAL1, ZC3H12A, CDC25C, CAMSAP2, DNAJB1, TLR4, NFKB1, SLC43A3, RND1, HERC6, ACSL5, DDIT3, GADD45B, DDX3X, FOS, ADM, IRF1, YBX3, PPM1D, PDE4B, SLC39A14, CD69, CD274, SHD, GRAMD1A, TIGAR, ADAMTS9, TRIP10, CD40, TIFA, SIK1, CIRSR, NFKBIA, RELL1, EPSTI1, ATF3, ANP32E, KANSL1, CASP7, FKBP4, STAT5A, IFIT3, VIM, HSPA9, KEL, PRDM1, SELENOI, ITPR3, CSF1, AEN, PLEKHG1, GPX3, CD83, NR4A3, ARL5B, PIM1, RAMP2, TCF7L2, ODC1, UVRAG, TRAF1, SPSB1, ETV7, RASAL3

Column: 12974_2023_3002_MOESM8_ESM.xlsx-shared_blood_kidney-gene_name
Genes (848): C19orf25, HSPB1, USP42, SAP30L, AEN, MRC1, PARP11, CMC4, IFI44, CYLD, CEBPD, CSF2RB, UBD, LFNG, CDK17, CDKN1A, ARL5B, BST2, POPDC2, ATP10D, FUOM, IL15, GNG10, SRXN1, PLSCR1, PDGFA, ETV7, B2M, CYTH1, PPP1R15B, PDE12, TNIP3, CSRNP2, MTFR1L, HNRNPH3, GRAMD2B, SHQ1, HDAC10, MAN1A1, UBE2L6, WNK4, FOS, CENPB, ADPRH, NUCB1, XPC, MAT2A, LHFPL2, NAB1, PSME4, NATD1, PSMA3, CALHM2, MARCHF8, MAFK, KIAA1191, SNAPC1, BATF, PARP9, STAB1, IKZF5, AHSP, RELA, RNF125, AFTPH, STAT4, COTL1, GBP2, TUBA8, B3GNT3, MXD4, RAB12, USP15, HSP90AB1, EIF1, VCPIP1, TMEM243, SENP3, ZNF362, PDCD1LG2, CXCL10, RHOH, PLXND1, SH3BP5, IL13RA1, TSPAN31, TSC22D2, FUNDC1, VPS37C, DOK1, FOSB, CD80, KCNK5, TRAPPC11, RSAD2, TAP2, DRC2, GPANK1, DDX60, ANKMY2, TICAM1, PARP12, HCK, HPS1, WARS1, HSPH1, HMBOX1, ZYX, CNPY2, PRDM1, CEBPB, NFKB2, TMEM41B, SIPA1, GPBP1, EGR1, INTS6, TGM2, RGCC, PMAIP1, TNFSF18, RFESD, XIAP, CRISP3, TMEM62, PIM1, CDC42EP2, NIBAN1, ASNS, TCF7L2, MORF4L2, SLC44A2, NOPCHAP1, CEP350, TNFRSF4, MAX, LPIN2, PLOD3, SLC71A1, WBP1L, TK2, CHMP5, ABCB7, PSME2, ACOD1, TARS1, IL2RA, TRUB2, UAP1L1, GSAP, SEMA6B, CCDC117, IFI44L, PHLDA1, TP53, TRIM21, COX17, SLC39A14, FLYWCH2, FKBP4, UBE2B, FANCE, GTPBP2, TRA2A, CD274, EFCAB5, LYN, TNIP2, HIPK3, ODC1, CD2AP, TBPL1, SOCS1, PPM1M, TENT5C, LPCAT3, ACTR3, MTG2, TGM3, BCL2, PPARD, PARP8, LENG9, MTHFR, CHD1, FOXP4, RASSF1, CCL4, H2AZ1, IL4I1, NFKB1, ADGRG6, WDSUB1, PRKAG2, LONRF1, SELENOI, PHF11, GPBP1L1, ELMOD3, PIK3R1, UBE2H, RND1, CHMP7, TAF4B, GARS1, BACH2, HBB, SGK1, IL17RA, VPS26C, ENTPD4, SARS1, RCN1, RETN, NPAT, MS4A2, MOB3C, IL6R, HES4, TIGAR, SUSD3, HERC5, FBXL4, BCL3, APLP2, STX17, RBBP6, SNX10, CYBRD1, EFHD2, CD200, SP140, ARHGAP19, TSPAN14, HIVEP1, IL1A, HYPK, SH3BP2, VWF, UBB, TAPBP, MARCHF5, DUSP2, PAK1, MCM3, CKS2, TRIM14, ERG28, DUSP10, GHSR, GNS, SMURF2, IRAK2, CCT3, PTGES3, CD47, TCAF1, FXR1, DCUN1D3, IFFO1, RAB21, ICAM1, MARF1, KLHL20, RCC2, HSPE1, USP18, PMEPA1, ABTB2, CCT5, ITPKC, CCDC6, EIF1AD, UBQLN1, SIRT3, ZC3H12A, SFMBT2, TRIM26, CKAP4, NUB1, TMED10, SAMHD1, RNGTT, SLC15A3, CD163, PNRC1, IFNAR1, PHF6, LYSMD4, RNF103, DENND4A, RXRA, LTA, CHORDC1, BIRC2, TBC1D22B, CHIC2, CISH, ALAS2, ADAMTS9, SMAD3, IL2RG, FBXO9, NLRC5, MARCHF3, SERPINE1, TELO2, PLCD4, ISG20, RBBP8, LAG3, PITPNC1, STK17A, PNP, EPSTI1, SLC25A28, RESF1, MOV10, NMI, UGP2, XAF1, ARID5B, PELP1, IFFO2, SMAGP, MAPK13, ACHE, TRIM8, SNCG, BCAS2, NFKBIA, RELL1, ICAM4, CCT7, BAG3, TNFAIP3, CTSB, MX2, EDF1, ATF4, SLC43A2, TPT1, HSPD1, BAG2, ZBTB11, ZHX2, CARS1, TMEM268, PML, BHLHE40, MAP4K2, SUPT4H1, PNPT1, DTX3L, TTF2, SERTAD3, ZBTB10, GGH, ARPC5, DTX2, CCDC125, IFIT3, DUSP16, NSD3, CCT4, ISG15, CEP95, GKAP1, FBXO39, MYC, TIFA, CD44, AREG, PLEK, SH3GL1, ATAD1, HAX1, CNP, CDAN1, DDIT3, SLC38A2, P4HA2, JUN, ADAMTS15, MORC3, FAM111A, ZNF512, ALDOA, CACYBP, ST3GAL2, OPTN, SRGN, TRPM6, B3GNT2, FAM219B, NUPR1, IRF1, FOXS1, XYLT2, SWT1, NPRL2, SLC1A5, UBR1, TSPYL2, TLR4, LCAT, EIF2AK2, TRAF7, KANSL1L, PSMB8, MAP7D1, REM2, PPID, LGALS3BP, CASP7, HNRNPH2, RSRC2, TNFSF14, FAM53C, ACSL5, NCOA7, SETX, ADGRA2, BCL2A1, ITGA2, BCL9L, LONRF3, SETD2, NUP98, NEMP2, RNASEH2A, PSMA2, TRAK1, ABCA2, PDE4B, DRC4, POLR2A, MFNG, RMND1, OARD1, PLCD1, MAPK14, SERTAD1, GPRIN1, RASGEF1B, NUDC, MYCBP2, CDK8, TIA1, FBXO3, BAZ1A, RGS16, NFKBIB, CDHR4, CALR, ANKRD12, ITSN1, ATG4A, ADM, PDCL, POR, MCFD2, PSMA5, NT5DC3, UBA7, TNFAIP6, IL1R2, ZBTB7B, NUFIP2, PAPOLA, NAMPT, STIP1, SLC5A3, CD40, PGAM5, CYBA, ESCO1, BACH1, USP6NL, PPA1, ZFAND2B, NFKBIZ, SLCO4A1, RGS10, ANXA2, MIDN, RELB, SMG1, YBX3, STAT1, NT5C3A, SERTAD2, ZNF652, MST1, TNFRSF1A, MFSD12, SLC7A1, NUP50, DET1, MICAL3, CEP250, GPATCH2L, RCSD1, ILRUN, IFIH1, TGIF2, SMIM5, RARA, NPRL3, ZDHHC7, EHMT2, NBN, GSN, SLC22A16, UPF2, PSMG1, ATF3, TSPYL1, NPHP3, ZNFX1, GHITM, ZNF346, ARHGAP45, RCAN3, CASP8, MIMS2, STX10, IFNGR1, PLEKHA5, RABGEF1, RPAP3, CD14, KIAA0930, STING1, CEP44, SMNDC1, CLEC2B, GMPS, TRIM25, ELF1, IRF2, SLC6A9, HSPA6, SERPINB1, TRIP10, VIM, ATG16L2, ATF7IP2, CCDC87, NAGLU, PITHD1, PCBP1, DHX29, DNAJA4, PECAM1, ANKFY1, MARK2, SBNO2, CCT8, COXFA4L3, CCL5, SAT1, OSM, HSH2D, HIVEP2, ASB1, FUBP1, APPL2, TNFRSF1B, SDCBP, CSF1, TRIO, PROSER1, SHFL, DUSP5, SPAG7, C3orf38, EIF2S2, SH3GLB1, ITPR2, GNA13, FLI1, INPP1, POLD3, RAB11FIP4, UBC, DENND3, LTBR, HERC6, HBEGF, RASSF5, ACTR1B, SIK1, PXN, ADAM28, CGAS, CDV3, N4BP2L1, KYNU, APLF, PPP2CB, TRA2B, CRACD, ANKHD1, IRF9, VPS37B, TMEM131, SDS, DCAF8, UBE2S, CIRSR, ARF4, DUSP4, SLC6A6, STRN3, TRAF3IP3, TRAFD1, INPPL1, HSPA4, MTMR4, IL21R, PDLIM2, TRIB3, PELO, TRANK1, GADD45G, CBLB, PLK2, DUSP7, MARCKSL1, CTNNA1, NR4A3, RPS6KB2, ZFAND2A, RMI1, AGO2, DNAJB4, SNAP23, SLC31A1, GORASP1, ARRB2, LAPTM5, MPEG1, ARHGAP25, TNFSF13, CC2D2A, RIOK3, BORCS6, ELL2, KDM4B, CARHSP1, CASP10, CD48, PPP1R15A, UGCG, CTNND1, RIGI, RAB11B, HSPA9, GBP5, NCK2, ZNF398, NARS1, ZXDC, HERC4, SLC41A1, OTULINL, PSEN1, MAFB, UBE2D3, RNASEL, STAT2, SEC24D, ERCC6L2, TRAF3, HSDL1, HSPA8, ZNF512B, ZC3HAV1, TANK, C8orf82, LMNB2, NICN1, REL, PAIP2, ABCA1, CCDC71L, CSF1R, RAB31, BRD4, WDR35, ATP11C, LIPG, ABI1, PCMTD2, CYP27B1, ACAT2, ERN1, PSMD10, CCDC194, RAMP2, PLEK2, ARHGEF25, FLNB, NUP153, IDO1, TOR3A, HNRNPA2B1, NKX3-1, ARG1, ZFP2, CDC25C, ZBP1, SHTN1, PTPN1, NDST1, CREB3L3, PACS1, HMGCR, PTK2, AARS1, MAP3K5, ABL2, COQ10B, GVQW3, LAP3, AVIL, SLC41A2, STAT5A, RIPK2, HSP90AA1, N4BP1, ACTN1, MAFF, MCM10, CNOT4, SPHK2, TMEM140, JUNB, SFXN2, CLIC2, OTUD4, HUWE1, RHBDD1, EID1, CEP120, NDEL1, CMTR1, TBXA2R, RLF, TMC6, AHSA1, NLGN3, MX1, TRIM56, ZNF710, FAS, BIRC3, CCL14, BCOR, ELK4, STAT3, THEMIS2, SPMAP1, TLK2, FCSK, MAP2K3, CIRBP, SLC12A4, RNASE6, TAF2, DMXL1, ARAP3, DDX3X, CLU, MAP4K4, ADORA3, EGR2, SAMD9, NAA50, PFKFB3, TBC1D24, MAN2B1, STOML3, CLSPN, SPSB1, ZFP62, ITM2B, CXCL8, DHX58, CMPK2, PARP14, IFIT5, GNB1, IGF1R, GPX1, TCP1, TMOD1, TAP1, GADD45B, SERINC2, CD83, CREG1, NFKBIE, GBP1, NBEAL2, IFIT1, DNAJB1, ADA2, CD69, ARIH1, MNDA, FRYL, PTK2B, DNAJB6, JMJD6, ZBTB21, TWF2, RFX5, CCL3L1, IER5, MDN1, JDP2, MAEA, CLEC14A, MFHAS1, GCLM, MRC2, C5, FAM117B, ADAR, RNASEH2B, TRAF2, CCT6A, MARK3, TRIM37, CTDSP1, FAM89A, PSMB9, GABPB1, DAXX, LACTB, ACVRL1, SYS1, GPR171, SDF4, FCHSD2, CFD

Column: 12974_2023_3002_MOESM8_ESM.xlsx-DE_uniqueToBrain_blood_brain-gene_name
Genes (167): GCH1, PCBD1, MAP3K8, STAP1, HECW2, IL4R, TIE1, TMEM204, EGR3, IFIT2, BATF3, SOX13, NYNRIN, NFIL3, RNF19B, OAS2, NAB2, SCN2B, EMILIN2, RNF144B, FAM111B, SLC22A5, NRAP, TCF7, THBS1, ARHGEF3, B4GALT1, SOCS3, HSCB, PREX1, ADAP2, TNFSF9, TMSB10, TEK, RO60, SH3TC1, PSD2, BATF2, EGFL8, TUBB6, PLAU, TKTL2, RNF122, SLC45A4, KDM6B, NR1D1, SLC20A1, ARID5A, TIMP1, RHOBTB2, VASH2, STX11, NOCT, FOSL2, TFPI2, MDK, CSRNP1, SUSD6, CD93, DDC, GGT5, PLP2, AKR1D1, SP1, CEMIP2, EPHB4, HMGB2, BCL2L14, FLVCR2, SLC25A25, CAVIN2, SLC27A3, SEMA7A, TMEM132A, PLAUR, SPATA2L, PTGS2, PEG3, EMP1, KHDC4, KPNA2, IER2, CCDC134, GZMM, SPRY2, SACK1C, SLC6A20, PLEKHA8, XBP1, ZFP36, IL10RB, TNFAIP1, SNIP1, RHBDF2, RIN3, HLA-DOB, TCIRG1, SMIM3, BTG2, GADD45A, SLC24A4, TRIM16, ZSWIM4, TMEM184B, RAX2, CSF3, CYP20A1, RUNDC1, SERPINB9, SNRPF, MAPKAPK2, IRF8, PLAGL2, PGM2, ARHGAP27, HSPA5, NUAK2, PPRC1, TRIM47, KLHDC8B, DLST, RDH10, INTS7, HDAC4, USHBP1, ITGA6, OAS1, MTCL1, HSPA12B, SELP, ERRFI1, CD3D, CCNL1, PLOD1, MAP3K14, CD320, SLC26A11, MASP2, VPREB3, SLC2A1, TMPRSS13, IRF2BPL, KCNS3, NOTCH4, PNKD, TST, ATP1A1, MARVELD2, UBE2G2, NFYA, SERINC5, FILIP1L, BCL7C, TRIB1, FGFR3, ETS2, MEGF6, ZNF217, TMOD3, RMC1, COX10, RIPK1, MAST4, SOD2, OSBPL3, MXD1, CNGA4

Column: 12974_2023_3002_MOESM8_ESM.xlsx-DE_uniqueToBrain_kidney_brain-gene_name
Genes (176): HMGB2, PCDH17, SCN2B, KEL, GRAMD1A, ADGRF5, RELT, SLC26A11, EVC, SLC52A3, SEMA3G, TMEM169, CNGA4, PEG3, LRATD2, SLC6A20, STAP1, MDK, MTCL1, PHLPP2, TMEM184B, MYCT1, CSPG4, SNX22, SH3TC1, EID2, CXXC4, IRF4, RHOBTB2, CTSZ, TKTL2, APCDD1, AKAP12, STIL, NYNRIN, AKR1D1, DLK1, APOA1, PSD2, HSCB, ADAP2, ITM2A, PCBD1, HR, SACK1C, EMP1, NKAP, NAB2, CIITA, DDC, KLHL13, CCDC68, RUNX3, INTS7, UVRAG, RPS24, SFRP2, SLC7A5, PKN3, SEMA4C, AGXT, FAM20C, VEGFA, LOXL2, RO60, ITGA6, TMSB4X, EGFL8, NRAP, VASH2, HYAL1, KPNA2, HMGN3, TST, NR1D1, OMD, UBE2G1, ZMAT1, TMIGD1, CARD10, SPATA2L, SAPCD2, SNIP1, RUNDC1, SNAI2, ABCG2, PREX1, PDK3, PLAT, BMAL1, PGGHG, KCNS3, EPHB4, PLEKHG1, LOXL4, OCLN, ACE, TM4SF1, CACNA1I, CD3D, ALPL, ERRFI1, MECOM, SLC38A5, SLC43A3, OSBPL3, PPM1D, RASAL3, CD320, SMIM3, GZMM, ARHGEF3, USPL1, LEF1, SHD, PIM3, TMOD3, SHROOM4, RIN3, COX10, ANP32E, KANSL1, SERINC5, PLP2, A4GALT, HPN, PLAU, MEGF6, TMSB10, HS6ST2, RNF144B, FGFR3, SLC22A5, PLEKHA8, LMCD1, FAM167B, SLCO2B1, CYP20A1, SHH, ATP10A, CRYBB3, CCN1, TGFB3, UBE2G2, SLC45A4, RBP1, HECW2, SLC2A1, GGT5, SPRY4, CTHRC1, CIDEC, SEMA3F, RIPK4, CAMSAP2, TBX3, TMEM132A, TCF7, GJA4, DEGS2, MFSD2A, MARVELD2, DLST, PDGFRA, TRAF1, BCL7C, KHDC4, ITPR3, TIAM2, VPREB3, SNRPF, NID2, CCDC134, LRRC32, GPX3, STARD8

Column: 12974_2023_3002_MOESM8_ESM.xlsx-DE_uniqueToKidney_kidney_brain-gene_name
Genes (1917): TBC1D22B, ZNF354A, BDH1, KLF6, KCND3, CD200, CCNT1, PDE2A, DUSP1, FANCE, PSME2, LOXL1, MAP3K2, MYLIP, USP42, TAPBPL, PLXNB2, MARS1, MTF1, ALOX15B, ZFP36L2, SHB, EFCAB5, KCNK5, NCK2, NOPCHAP1, ZNF346, DST, SAP30L, CHMP4B, ANKS1A, EHMT2, H1-0, CDV3, HCK, SLC25A17, CD48, UBQLN1, CD163, GHITM, SSH2, TARDBP, PLXND1, VDR, GRAMD2B, WFS1, CACNA1H, RDX, LAMB2, PRNP, CCDC71L, NOS2, AGO2, SLC2A2, PXDN, WTAP, RPP25L, TRIB2, GRAMD1B, GUCY1A1, UBR4, JAML, SLC19A2, SH3BP2, SLC2A8, LGALS3BP, BATF, MAP2K3, MGST1, DENND2D, MRC1, ARHGAP24, B3GNT5, ANKFY1, MLKL, ARPC1B, RNFT2, AMMECR1, FAS, ATG5, CCT8, PAPLN, AGFG2, MAP4K2, CRISPLD1, SLC6A8, RAB11B, ABL2, IRF6, LRAT, GNB1, MPEG1, RNF2, SRGN, PLEKHG2, EMCN, CFP, EEIG1, WDR83, PISD, NDST1, IFNAR1, CKS2, ENDOG, PDIA6, ZNF395, ITGA8, GSKIP, MKS1, MPZL3, MSC, CARD19, COQ10B, HERC4, RMI1, LIMS2, KCNMB4, TRAF6, PCNX1, EXOC8, RBP5, TTC5, VPS29, RAPGEF3, NICN1, CHI3L2, EIF2AK2, GBP1, ULK3, DNAJC3, RALY, TSPYL4, SPARC, RAC1, RAF1, DDA1, OTUD4, CYP27B1, LONRF3, TSPAN18, ZDHHC8, ARHGAP8, TMEM80, GPRC5A, RYBP, EML1, IRF7, HNRNPH3, PANX1, PIAS3, OSER1, EBI3, CEBPG, SFMBT2, SAMD4A, RIMKLB, ZNF503, DESI2, LHFPL2, ITGB1BP2, NT5DC3, MRPL27, ITGA3, CHI3L1, OTULINL, CCDC9, HM13, PAK1, TARS1, TLK2, FICD, SEPTIN11, SDF4, ZNF462, CNP, ATP2A2, TNIP2, LAYN, LTBR, EEF1A1, CD47, PLPP3, CRYAB, RSRC2, SERTAD3, RAB27A, STX6, BCL10, STX3, ACOX2, SERPINH1, EMID1, UQCC3, SNX21, DDX21, PCF11, SLC45A3, CDAN1, INKA1, ADORA3, ARID5B, ZNF598, CEMIP, OLFM4, RPS6KB2, SDCBP, C1orf174, NDUFB6, GPBP1, LBP, CTRL, TTC31, PHF6, PALS1, CREB3L4, SEC24D, FXR1, RALA, EML4, CSGALNACT1, CRHR1, UBE2Z, ABCA1, IL17RA, FAM3C, SHQ1, ARHGAP19, PHC2, LBH, SLC5A3, PRDM2, SLC6A9, NAGLU, BZW2, PXYLP1, RAP2C, RAB40C, TAPT1, RAB21, TIPARP, EGFL7, FAM53C, SRM, HS3ST3B1, CCDC125, RNF187, SCAMP5, TACC2, HNRNPH2, MYC, SLC16A2, IL1R1, WDR90, SH2D3C, VSIG4, GPR34, ZMIZ1, TMEM268, PHLDA3, TXNL1, AHRR, CYTH3, ANKRD12, RBM14, TAPBP, ICAM5, PDGFD, IP6K2, CCT3, EIF2S2, BCAS2, YAP1, DDX23, ARVCF, SESN1, LOX, ZXDC, RHEBL1, TRAK1, RASD1, MVD, GDPD5, MFSD12, KLF2, LRIG3, LACTB, SMTNL2, SEC61A1, RCSD1, ZFYVE19, PHETA2, P4HA2, ELL, NMI, TFDP1, SSBP4, BACH2, TRANK1, PPP1R18, CH25H, POLR3D, PSMA1, TMEM243, NPC1, RGS9BP, FCHSD2, ST3GAL2, RALGDS, AFAP1L1, VPS37C, GBGT1, SNX10, NGEF, LYSMD4, SPIRE2, RNF144A, GREB1, TRAF3IP2, PFKFB2, CSF2RB, CDHR4, TRIM62, COQ8A, ARHGEF6, BCL9L, RGS4, EFHD2, SP110, TJP2, SEMA3C, PATL1, TRA2A, HNRNPH1, SMG7, PRRG4, ABHD15, DBNDD2, PPARD, PARP2, THNSL1, ST6GALNAC2, SPRY1, HSDL1, SMG1, MBD2, ZFP62, CDH16, PFDN2, PACSIN3, AKAP10, NHERF4, SLC43A2, ZSWIM1, PSMB9, METTL3, TPMT, CCDC51, SARNP, IFT54, FOXP4, IDO1, CHD1, NFKBIB, STXBP6, LGMN, PSMA2, LTA, CCL3L1, ELL2, TBC1D24, SMIM5, TAF4B, BIRC2, EFNA1, RAB30, EIF4A2, HMGCR, MST1, FN3KRP, PITPNM2, MEIS1, B4GALT5, IPO8, HAX1, LRRFIP2, ISG20L2, ZC3H12C, UBALD2, MYD88, TCP1, CASKIN2, ZFAND2A, TES, TRA2B, PPP1R15B, PPAT, ELP2, DAPP1, TEC, NPAT, KBTBD6, TMEM107, ZFAND3, GLI1, STT3B, ZNF512B, CCM2L, SARS1, ADAR, EID1, RCC2, ARHGDIB, COXFA4L3, IFI44L, SLC2A6, AGPS, KLHL35, RNF125, LONRF1, CDK8, CEP19, DNAJC7, FAM161B, HMGA1, TNFSF15, CLCA2, LYAR, CCL19, CCT7, ITPR2, DERL3, HHIP, PLCD4, IQCC, PDE12, TP53INP1, EIF4EBP3, BCAP31, S100A8, PTPN2, EPDR1, BTG3, LDB2, EPOP, MFGE8, CDK2AP2, KDM5C, SALL1, TK2, FNBP4, SLC26A1, VSTM4, CDC42EP2, DACT3, SNCG, OXSM, PGAM5, ELMOD3, SURF4, VPS26C, TSC22D2, TRIM56, ANAPC16, ATP13A3, TUFT1, SYTL4, IL13RA1, MPLKIP, NOP2, G6PC1, IRF2, IGF1R, TMBIM6, CANT1, SPSB3, CRELD1, RCN1, GNA13, PYCR3, GALR1, RB1CC1, GFPT2, ITGB8, RGS16, PLEKHA4, GPR171, CCDC6, ACAT2, ARHGAP42, MRTO4, FUNDC1, PXK, ZKSCAN2, CCT5, ASB16, POMK, SALL2, CSTF3, CENPB, IKZF5, PARP8, LAMB1, HS3ST1, XYLT2, DOK4, DERL1, TYRO3, BEND5, SUPT4H1, SLC38A2, PRPH, TSPAN31, TRNT1, SEL1L, UPP1, ZFPL1, MAST3, LRATD1, DLL1, LDLR, EXOC3L4, VEGFB, SGMS2, POPDC2, SLC2A12, NLGN3, NPRL3, ARRDC3, ENO1, TNFSF12, DACT1, CFD, PSMD14, ABCA6, SNX12, PITPNC1, KCNJ14, XKR8, KHNYN, MYLK, SECISBP2, LIF, FZD7, RCOR2, VPS37B, ARHGEF25, ADRA2B, RARB, GTF2I, THEMIS2, SLC44A2, SMAD1, C5, GPBP1L1, MCM3, TOX4, MOSPD2, EDF1, LYN, RIPK3, GPRIN1, MARK3, PIP4P1, IFI30, PSMD10, STK10, SPPL2A, SLC71A1, ITPRIP, PLCD1, MACF1, TARBP1, CD14, PPP1R9B, RECQL5, TAF2, SLC48A1, RNASEL, HBEGF, SERPINB1, FGF1, C3, ISOC2, TNFRSF12A, MAP3K13, IFFO1, ACVR1, BNIP5, ASNS, SEPTIN5, VGF, SLC5A6, TRIM32, ALDOA, FRMD6, TNFSF13, HS3ST6, HERPUD1, ADGRA2, TULP2, ZSWIM6, RNF24, CCDC107, VWA1, UBAP1, GSK3B, PRELP, CD44, SEC23B, TXNDC12, FOXJ3, HTATIP2, ABHD2, BAG3, ETV3, ID3, P2RY12, PRKAB2, RANBP2, RUSC2, IFNAR2, JAK2, CEP120, EXOSC6, TTPAL, WNK4, MARCKSL1, ZDHHC5, NR2F2, SMAGP, FIGN, PAIP2, MEX3C, FAM219B, C1orf198, CCT6A, NHERF2, CKAP4, MAP4K4, TBPL1, MTHFD1, PELO, SOAT1, DOT1L, DTX3L, CD2AP, SIRAL1, SRPRA, PECAM1, IL2RG, PTGES3, NCOA7, HSP90B1, FAM89A, SFXN2, SLC25A28, HIPK3, ZBTB47, PDGFC, IFFO2, ITSN1, YWHAE, ARHGAP22, ACKR3, CC2D2A, MLYCD, PSMB8, LAPTM4A, DMRT2, GOSR2, NONO, SDCBP2, KPNA4, POLR3E, COTL1, CTSH, MAX, DDHD1, PSMA5, HSPB1, NUP153, TRIM34, ZFP2, DIO2, DRC2, C11orf58, PRKAG2, SENP1, NKX3-1, SPCS2, GARS1, PLEK, SPTLC2, FBXO9, EIF4G1, TOPORS, CTSB, TMEM131, KLHL20, FCSK, CDCP1, KIAA1191, TUBA8, ENTPD4, PIK3CA, RHBDF1, SPINDOC, HMBOX1, ARIH1, NEK7, LAPTM5, GMPS, RBBP8, PSEN1, LRRK1, KLF5, UBA7, ZNF366, DNAJB11, BCL2, TUBA1B, SDC1, FGF9, PJA1, MFAP2, NUDC, TSPYL2, SEPSECS, TRIM38, EIF1, CREB3, KLF15, LRP10, PDIA3, REC8, ZNF398, KIAA1217, TRIM25, CDC42EP4, USF1, GOLM1, TLNRD1, SLC1A2, SERPING1, LRRN3, TANK, NFYB, ZNF385B, NOXRED1, MCL1, CCNF, IL4I1, RRAGD, PIK3IP1, USP15, RIOX1, PNMA1, PDCD6, MARK2, ANKMY2, CIRBP, COL1A1, SH2B3, PTMA, HES4, MIMS2, PMM1, TNFAIP2, TFAP4, HUNK, CBFA2T2, HIVEP1, FBXO39, ZC3HAV1, HS6ST1, SLC15A3, FMO4, ACKR2, MCM10, VMP1, IL6R, SEC24A, MCTP2, CHIC2, STING1, ELF4, DNAJC1, BRPF3, C1QTNF2, SLC11A2, ENC1, FMO5, OARD1, ARPC5L, GNS, STAT1, HDAC10, KLHL22, RFX5, OPTN, PARM1, MOCOS, POLD3, ZNF326, EDN1, SIPA1, C14orf119, PPID, FRMD1, CNDP2, GSN, ABHD8, IFI44, ANKRD46, DNAJB9, P4HA1, EFHD1, CYLD, ITPKC, TFCP2L1, SLC6A12, SUCLG2, DDAH2, ATAD1, DUSP6, RGCC, RAP2B, CLDN2, ASPA, SNAPC1, FZD6, RGS10, MXD4, ARRDC2, ERCC6L2, SERP1, N4BP1, LMNB2, CHMP5, FYB1, TMPRSS2, ZNF512, KCMF1, WTIP, ARRB2, TNIP1, EIF4A3, KANSL1L, DENND4A, ECEL1, GADD45G, UPP2, PCBP1, NRIP2, NOLC1, TCAF1, ZNF394, HSD17B7, ARFGAP2, SHLD1, MANF, EGLN1, FAM174B, KAZN, IRF9, CPB2, COL8A2, COA4, ATF5, CCT2, CEP95, PNP, FGD5, DUSP10, GLYCTK, SMURF2, GATAD2A, PDCL, ADAMTS15, ALDH2, SPRYD7, C8orf82, DIPK1B, IFIT5, PDLIM2, HSPA1L, PPARA, SLC1A1, OSBPL5, TICAM1, HPS1, CDC40, PLVAP, P2RY6, CASP3, DDN, PTP4A3, CRTAC1, PLIN2, DUSP8, ATF4, MAPK14, PTBP1, ELF1, DNAJB5, LDB1, DHX29, ZNF527, TMOD1, MCF2L, CERS4, SLC24A3, GPR108, IKZF4, CDC23, CAPZA1, STRN3, MCCD1, PLEK2, PIK3C2B, ABCA9, SLC22A16, C3orf38, PID1, PLPP1, MFHAS1, ASPHD2, INTS6, GCLM, KRT8, BMPR2, OAF, PCOLCE2, NDUFA6, GVQW3, CHMP7, CLEC11A, ZNF770, WRAP73, PEAR1, ENPP4, OBSL1, PRICKLE2, PHLDA2, SLC16A10, CLSPN, CDC14A, CRTC2, CCNC, PLCG1, UBR7, PI4K2B, RCAN1, GPNMB, SOX12, ACTA2, POR, UBE2S, ACTN1, MRAP2, MRPS33, SPAAR, G3BP1, DENND3, MYCBP, SERTAD2, GEM, ALDH8A1, NFE2L2, SPRED3, PPP4C, SHTN1, PHACTR2, IL27RA, ETNK1, LPCAT3, ERAP1, PTPRK, ASB13, BACH1, PLA2G2D, HNRNPU, DUSP22, SLC25A34, CCNK, THBD, COX17, MBNL2, ZNF786, ZFAND2B, DEDD2, STAP2, KIAA0930, RNGTT, ILRUN, TULP3, ARRDC4, BRIX1, RUNX1, MTG2, STX10, TMC6, RAB5B, CBX8, NUCB1, CCND1, RNASE6, TRAF7, SNX33, VMAC, MALL, ADAMTS3, ZCCHC24, HSPD1, ABI1, RUFY3, NIM1K, CTNNA1, NDEL1, ACTR3, UBE2L6, JAM3, MRC2, PDHX, SYS1, TIA1, TRPM6, CALHM2, TWF2, ZNF84, NLRC5, TMED10, HAO2, GASK1B, NET1, UBE2B, CDH1, TRUB2, ARF3, GAL3ST4, DCAF8, ADPRS, SLC25A30, MAEA, STK17A, DNMT1, MGP, GBP2, SMURF1, EPB41L5, PRRX1, TLCD2, TMEM150A, PCMTD2, KANK2, SNN, DENND6B, CCDC32, ZBTB11, RASSF5, NR3C1, DAXX, MAP3K5, KDR, PSMG1, CRYBG1, H2AZ1, WDR35, HSP90AA1, MAPK1IP1L, ATP11C, POLI, BCAR1, ACVR1B, APLNR, LGALSL, ME1, ARPC5, DDX24, PTX3, RND3, IRX3, CDR2L, AOC2, PPIF, TBC1D8, CTTNBP2, CARS1, F2R, DNAH17, CBX6, PARP9, VAMP2, DLG5, SLC30A7, SSR3, LZTS3, PRMT6, SNTA1, SKP2, KDM4B, KCNK1, LRRC4C, POLB, TIRAP, ARHGAP45, CLU, DSE, ETF1, ELP5, PNRC1, EFNB2, RETREG1, EXOC3L2, EIF6, RBPMS, DDIT4, NETO2, MAPT, WRAP53, CHST14, UQCC5, ANKRD39, TNS1, ARHGEF5, ZBTB10, CNN2, MX1, KMT5A, FRYL, RWDD2A, PLGRKT, PTP4A1, PALM2AKAP2, SEC63, ATG4A, CRIP2, SLC1A4, ACTR1B, RHOC, SRXN1, SLC4A3, CASP6, BRD4, THSD1, RAB11FIP4, POLR3H, RRBP1, ZNF652, ERP44, P2RX7, MCFD2, PTK2, DYNC1H1, SARAF, RAB12, SAFB, TMEM140, MFSD8, FUT1, NIFK, FUOM, SPART, ANAPC10, PWWP2B, WDSUB1, TSPYL5, CSRP2, UBE2D3, ABCA2, SCRN1, UBR1, MTA2, DOK1, MIDEAS, TRIM37, MARF1, CEP170B, ERN1, TMEM33, RGS2, RNF183, TRIO, ALB, SH3TC2, CNNM2, SCARB1, STK35, PATZ1, IFNGR1, RFC5, CACYBP, CGAS, NARS1, NSMCE2, SIAH1, HRCT1, KRABD3, MTMR7, LPCAT4, ABTB2, NAA50, DYNC2I2, GPX1, SAMHD1, RFESD, HYPK, HECW1, SAT1, TENT5C, POLA2, HEYL, ENPP3, SERPINF2, FHL1, CYTH1, FAM81A, BAG2, PDLIM5, KDM3A, XPA, ZC2HC1C, CNPY2, ABHD3, FEN1, SDS, GTF2B, CFB, DUSP7, PPP2CB, CAVIN1, CRELD2, STK40, CTSC, SPATA2, CDK17, SOWAHB, UBE2D1, RANGRF, SGK1, IGFBP5, ADGRG1, TTC39A, ZNF593, PSMA3, B2M, CSF1R, UPF3A, PELI1, SFT2D1, B3GNT9, ENPP6, HES1, LRCH1, UGP2, SLC4A7, PRKX, NFATC1, ST7, CFLAR, AARS1, NDRG2, SEMA6A, CSRP1, GSAP, STAT4, DRC4, HNRNPA2B1, N4BP2L1, SVIL, ANKZF1, MID1IP1, SHISA5, GNG4, MSX1, BRD2, RORC, PARP12, PIGR, SQSTM1, CEP68, RGS18, AVIL, PRKAR1A, TELO2, SGK2, UNC93B1, CDC16, PPA1, KBTBD2, UPF2, ANXA2, DNTTIP2, HEATR3, CRY1, FLNB, MAP2K1, SMO, BCL6, RHBDD1, SH3GLB1, CLIP3, CALR, JUN, ATG16L2, OSGIN1, ADGRE5, CNIH4, CD80, NDRG1, PARP1, RIMOC1, UAP1L1, ADGRG6, RPAP3, EMG1, SP140, SLC3A1, TRIM8, TNFSF14, HYOU1, NPM1, ZFAND5, DUSP16, RESF1, TRPM3, ZNF782, ADA2, FABP5, SDHAF1, FGG, LPGAT1, CEP44, SRSF1, SYDE2, C1S, STAT3, TUBGCP5, JAK1, HNRNPK, EIF1AD, SOWAHA, LENG9, ACSL1, TTF2, TAP2, SLC31A1, TCF20, ALCAM, CBLB, PFN1, KIDINS220, NDRG3, HK2, MYBPH, TBXA2R, HSP90AB1, SNRPC, CD68, LIPT2, ADPRH, PDGFRB, ITM2B, DNAAF11, DRAM1, ATXN2L, SH3KBP1, XPO6, HMGN1, GHSR, CDC37, NIBAN1, TP53I13, MAP3K12, RASGEF1B, PTPRB, SCAF4, C2orf81, CDC37L1, AMBRA1, LUZP1, B3GNT2, UBC, RLF, C1R, GNL2, RNF103, APLF, TMEM63A, UGCG, CPEB2, RASSF1, SCARB2, USP2, PSMB4, WDR54, CLMP, EFCAB12, EREG, CSRNP2, RNASEH2B, CMC4, PIK3R1, ARHGEF2, FA2H, SWT1, AHSA1, SLC44A4, PGCKA1, GABPB1, SPRING1, EVA1A, TFE3, TGIF2, VPS37D, CHSY1, DDX42, THAP2, PHLDA1, HNF4A, CCDC117, CCDC87, CX3CL1, ITGA7, PIK3AP1, ACHE, CCL14, TM9SF3, TLR2, RAB9A, PLCXD2, RAB31, CCL5, MYCBP2, SOX9, RIOK3, RCAN3, TNS2, CCDC120, S100A10, NCKAP1L, SPAG7, ARF4, FUBP1, PXN, COL1A2, YARS1, PRR5L, XAF1, TRAPPC11, ASB1, DES, USP6NL, TNFSF13B, MKLN1, PPP1R15A, FRS3, EPCAM, MBNL1, MED11, ZPR1, SHFL, ELK4, MRGPRF, ATP10D, PPM1M, DYSF, CYBRD1, FJX1, VEZF1, CARHSP1, PPP2R5B, MBLAC1, ZNF546, MORF4L2, SNAP23, MGAT4A, NOTCH1, PPOX, LAG3, MICAL3, PROSER1, MSRB1, TTC17, HSPA4, AUTS2, ADAM28, SAMD11, TPT1, VMO1, MCRIP2, SPP1, FZD2, NBEAL2, AGT, CEP250, FOXS1, PMEPA1, ZNRF1, COL4A1, MOV10, NGLY1, RFC2, CHTOP, TRIM50, ELK1, AFAP1, TSPYL1, HSPA12A, LAP3, DNAJB12, DNAJB4, SPATS2, TLR3, GUCD1, TNFSF18, RNASEH2A, RABGEF1, ZDHHC7, ING2, KYNU, APLP2, PALM3, PCDH12, RBBP6, FBLN5, MAN2B1, CPNE8, SMTN, SLC2A10, CD9, NUP98, LTBP4, FAABTP, ANGPTL4, DUSP28, POU2F2, ZYX, ZNF526, SETX, NUPR1, INPPL1, SLC39A8, INPP1, IGSF3, NXPH3, TRIM13, DMXL1, RXRA, RBP7, WSB2, ZNF638, GNG10, MS4A2, UBE2H, PPARGC1A, STOML3, FBXO3, DUSP4, DTX2, WDR6, EXOC3L1, TNFRSF21, VWCE, KCTD3, BMP2K, CBFB, TRIM14, BCL2A1, LFNG, LAMC2, RARRES2, NOD2, HUWE1, DNAJA2, TP53BP2, TMEM219, CPNE9, BRD3, TMEM102, ZMYM6, PRSS22, IKBKB, EXT1, CHORDC1, VKORC1L1, CNOT4, ZBTB38, NUDT19, USP20, CCT4, DUOXA2, MAPK13, HNRNPM, CHML, TMED1, MDN1, STAB1, DPP3, NUP50, ZFP36L1, CYSTM1, TNFRSF1B, TNFRSF1A, ZNF710, PPP2R2A, REM2, IER5L, SIRT3, SLC25A20, ANKHD1, LIMK2, PDIA4, DPH5, ZNF362, MARCHF8, LAMP2, XIAP, ZNF232, PDCD1LG2, IL21R, KREMEN1, RELA, NAB1, CAMK1G, MMACHC, AHCYL2, MMP25, ACVRL1, SMNDC1, TGM1, SUSD3, VMA22, B4GAT1, VASH1, TGFB1I1, SMAD6, IFT25, PGRMC1, ILF2, RGL1, FBXL4, ABCB7, LASP1, MGRN1, MTHFR, RHOV, IKBKE, SLC39A1, EIF4E, TRAM1, MOB3A, MAFK, MTFR1L, ELOVL5, CACHD1, SBSPON, TAS1R3, RASSF9, NATD1, PPP1R13L, CREB1, GTPBP2, STRA6, APIP, DNAJB6, MAT2A, RBM4, SELENOS, PTH1R, MTMR4, EPN2, SLC30A1, LRRC59, TMEM62, TXNRD1, ENG, MGAT3, BAX, XPC, FPGT, NFKBID, TSPAN14, WARS1, CCNB1IP1, SH3GL1, TTC23, TRAF3, OCIAD1, MAFB, PAM, PITHD1, DPH3, STAT2, GTPBP4, IFRD1, ACSS1, SOX4, MAN1A1, VCPIP1, ATF6, NSDHL, NBN, SRP54, CXXC1, PAK4, ARL8A, NPHP3, NUFIP2, DNLZ, TAF8, LMOD1, FZD9, RHOBTB1, RRAGA, DHX16, PAPOLA, MARCHF5, HSPB8, NR2F1, WAC, STEAP3, CX3CR1, PABPC1, HSPE1, ZHX2, ADAM9, ETV6, ATP23, SLC6A6, F11R, ZFYVE27, CDKL1, UAP1, SF1, AGFG1, ESCO1, CTNND1, NTF3, DPP4, PARP11, RBP4, PNPT1, HSD17B11, FLVCR1, PDGFA, MAMLD1, CHRDL2, LGR4, MTM1, TRIP6, TRPV6, ENPEP, KLHL5, CYBA, IL1RAP, P2RY8, AP5S1, CCDC190, NAMPT, GPD2, TIPE1, SHE, MTAP, NT5C2, LLGL2, LPIN2, KLHL29, ADAMTS8, ACSL4, AFTPH, DHX58, YPEL2, ZBTB7B, REL, SPIDR, GCLC, SBDS, SETD2, MAP7D2, GLA, GORASP1, OGN, EVA1B, PLIN3, GPANK1, PTPN12, SLC41A2, STK3, IPO5, GGH, SMAP2, PELP1, RFK, SCD, SNX9, IPO7, FLT4, FRMD3, RARA, BORCS6, POLR2A, SLC7A1, ADCY5, ACO1, FGB, RRAD, CAPNS1, NUDT12, RNF20, IFNGR2, CALM1, NOSTRIN, TP53, PTK2B, PACC1, BMP1, EGLN3, SEMA4D, GKAP1, DOP1A, TDRD7, MTNAP1, ST14, SLC12A4, SHC1, MAP7D1, ITGA2, MEIS2, DDX5, PDPN, AJUBA, GLRX, GINM1, TNC, E2F3, ERG28, APPL2, CORO2B, NPRL2, PREB, MORC3, SRR, RHOH, SEMA6B, PRPSAP1, RP2, CEP350, FLYWCH2, STX17, SPHK2, RMND1, DIPK2B, WIPI1, SLC25A10, IL11RA, PACS1, RGL2, IL6ST, GTF2H4, GPATCH2L, SH3BP5, SMAD3, LCN2, PMS2, OSM, CRACD, DNAJC13, EDEM1, CLEC14A, PRDM11, POC5, LGALS8, ARHGEF15, FIBIN, ZFYVE21, PAICS, RPN1, FBXO40, RPS6KA2, RALGAPA2, CMTR1, ZFHX2, TGIF1, PSMA6, PLA1A, TEF, SNRPD1, SFPQ, KLF7, SLC37A2, TMEM41B, TOR3A, MICALL2, LRRC73, C19orf25, NSD3, ALDH1B1, PSME4, RNF6, TCP11L1, CREG1, LCAT, CCN2, SFRP4, PTPN14, POPDC3, TSPAN6, FAM117B, WBP1L, UBB, NEMP2, ARHGAP10, CAVIN3, CSDC2, TNFAIP6, PLEKHA5
